Gene lists read by software from the paper's tables and supplementary files (Rummagene). Names were converted to human gene symbols, whatever the organism studied; row order is not kept.

Genes (17): CSF1 ICOSLG B2M SLIT2 CCL20 PADI2 HLA-F PTPRU ICAM1 ALCAM VCAM1 TAP2 CCL5 IFI30 TOP2A TNF CSF2
Column: 41598_2019_Article_57293.nxml--ID
Caption: the immune-activation machinery. Therefore, we validated the expression of a selection of transcripts (Table **1**)  Expression validation of a selection of genes differentially expressed by mCD40L compared to sCD40L (RAdnCD40L/sL)CCL5CCL20ICAM1CSF1VCAM1ICOSLGTAP2IFI30TNFCSF2HLA-FALCAMB2MSLIT2TOP2APTPRUPADI2

Paper: PMC6962220
